Paper: PMC4003223
Source: Rummagene, which extracts columns of genes from supplementary tables. Genes are given as human symbols even where the study used another organism, and not in the table's order.

Column: v1.xml-Table_2-Target_gene_s
Genes (16): ACVR1 ATRX CDK4 EGFR IDH1 MYC MYCN NF1 PDGFRA PIK3CA PIK3R1 PTEN RB1 SETD2 TERT TP53
